Paper: PMC7610345
Gene lists read by software from the paper's tables and supplementary files (Rummagene). Names were converted to human gene symbols, whatever the organism studied; row order is not kept.

Column: EMS114615-supplement-Supplementary_Table_10.xls-Supplementary_Table_10-Interactor_structural_cell
Caption: the transcriptome data of structural cells upon LCMV infection (Extended Data Fig. 9e, f, **Supplementary Table 10**)
Genes (108): ACVRL1, CCN1, OSMR, TIMP3, LGALS3BP, RIPK1, PRSS23, MFNG, VWF, CX3CL1, CD36, ADAM15, RARRES2, CSF1R, THBS1, CD200, IL15RA, SCARB1, EGFR, FLT1, CCL4, CXCL10, IGFBP4, TGFBR3, GNAI2, APP, TNFRSF21, CD47, GPI, CAV1, TGFBR2, CD82, FCGRT, CD34, LTBR, AXL, ADAM17, S1PR1, LY86, VCAM1, EFNA1, NAMPT, CSF1, B2M, TLR4, RPS19, HP, ITGA1, GAS6, SELL, CALR, NCSTN, IL6ST, CCL13, CDH1, C1QA, FBLN1, PSEN1, PTPRF, ICAM1, CFH, SERPINE2, COPA, SORL1, MIF, PECAM1, GNAS, DCN, CCL3L3, TYROBP, CD44, ENTPD1, VEGFA, ADRB2, F2R, CD38, PF4, SDC1, ANXA1, LIN7C, LIFR, SEMA4D, S100A8, TF, PSAP, PLAUR, ENG, ARF1, GRN, FBLN2, SDC4, ABCA1, AMFR, DPP4, IL2RG, THY1, ADAM9, F3, CD74, TGM2, ITGB2, MFAP5, KITLG, TNFRSF1A, CD9, F11R, LPL, LRPAP1

Column: EMS114615-supplement-Supplementary_Table_10.xls-Supplementary_Table_10-Interactor_hematopoietic_immune_cell
Caption: the transcriptome data of structural cells upon LCMV infection (Extended Data Fig. 9e, f, **Supplementary Table 10**)
Genes (163): SELL, CCR8, CD180, TBXA2R, C5AR1, S100A8, ITGAX, KDR, IL1B, CD74, L1CAM, ITGA6, FN1, HFE, CD72, THY1, DPP4, CD38, NCSTN, CD177, PECAM1, LTB, COL4A2, CDH1, MET, TGFB1, CSF1R, IL15, AXL, MERTK, HP, F7, CD36, FPR2, ALB, DYSF, SIRPA, ITGAL, SORT1, HSP90AA1, CD34, PYY, GPC1, SPP1, VIM, TLR4, LRPAP1, PTPRF, ADAM10, ADORA2A, BST1, COL1A2, FLT1, NOTCH2, ITGA2, ITGAM, PROS1, VCAM1, NOTCH1, ITGA4, PSEN1, OPRM1, SORL1, ADORA3, CCRL2, CD47, P2RY12, LPL, BGN, GRN, ITGAD, COL6A2, GPI, PLTP, ITGA9, MIF, LRP8, CCR5, EBI3, TNFRSF1B, CX3CR1, APOE, PLXNB2, HBEGF, ITGAV, CCR2, TNFSF13, VIPR1, VTN, TNFRSF1A, LRP1, CXCR3, VEGFB, CD93, IL12A, GNAI2, C3, FGB, THBD, ABCA1, F10, TFRC, COL27A1, VCAN, IL2RG, PLAU, CMKLR1, ITGAE, KLRG1, CCR1, ITGB5, GP1BB, CCL5, SDC1, FCER2, TGM2, PLD2, EPHA2, FGG, ITGB1, CXCL10, CCR3, NRP2, CSF1, ICAM2, AMFR, SDC4, TNFRSF21, COL1A1, ITGB3, PTGIR, EPOR, ITGB2, CFH, NRP1, F11R, LDLR, TYROBP, S100A9, TGFB2, OSM, CD200R1, COL11A2, LRP6, ADORA2B, TNF, TMEM222, MMP12, FASLG, MMP7, FPR1, SELP, ANXA1, SPN, THBS1, APP, CXCL2, GAS6, COL3A1, SELPLG, ICAM1, ITGB7, MMP9

Column: EMS114615-supplement-Supplementary_Table_3.xls-Supplementary_Table_3-Interactor_structural_cell
Caption: cell–cell interactions based on known receptor–ligand pairs. The resulting cell–cell interaction network (Fig. 2a, **Supplementary Table 3**)
Genes (85): TBXA2R, ITGA3, SEMA4A, COL6A1, ALB, PLAU, AGER, IGF2R, KCNJ15, ITGA2B, CCL25, DKK2, SDC1, SEMA4G, LPL, RELN, CSF1R, P2RY12, SEMA7A, SLC40A1, F3, MDK, LAMC2, VEGFA, JAG2, SPP1, COL5A1, HP, CXCL10, AGR2, SORT1, CLCF1, CD177, BMP6, PTN, ALCAM, FGFR2, CCR5, COL4A3, NTN1, CD22, EFNA5, MUC2, BMP7, MFAP2, SLIT2, PTPRU, DYSF, S100A8, IL27RA, VIPR1, SEMA6A, TNC, S100A9, CGN, SEMA3C, ADRB2, ERBB3, NT5E, SEMA4D, CP, C3, APOE, NPNT, MET, TTR, LRP2, ERBB2, ITGB8, IL1R2, LCK, NOTCH4, FGFR3, IL10RA, SCARF1, LTB, HBEGF, SELPLG, IL18, COL12A1, PF4, LIFR, COL4A4, F8, L1CAM

Column: EMS114615-supplement-Supplementary_Table_3.xls-Supplementary_Table_3-Interactor_hematopoietic_immune_cell
Caption: cell–cell interactions based on known receptor–ligand pairs. The resulting cell–cell interaction network (Fig. 2a, **Supplementary Table 3**)
Genes (126): ITGAX, ALB, FCGRT, IL1B, EPHA2, CCL3L3, SCGB1A1, IGF2R, PLAU, IL18R1, EBI3, ADAM9, CD19, CD9, OSM, IL18RAP, KDR, GNAS, CD47, VTN, CXCR3, DDR1, LTBR, SDC4, ANXA1, C3AR1, IL1RN, NRP1, PECAM1, F10, IL18, ITGB3, VEGFB, LRPAP1, NOTCH2, LRP8, THBS1, ACVR2B, F11R, TNFRSF1A, TGFB1, CCR3, SDC3, ENG, ITGAV, AGR2, CCL2, CD93, TSPAN1, PLXNC1, AGER, CCL13, IL6ST, CD6, LIFR, CD40, NOTCH1, CD8A, SELP, MET, ITGA4, L1CAM, ITGA2, ITGA1, FN1, IL1A, ITGAM, LPL, SEMA4D, CCR9, PTPRS, PTPRC, COL1A2, SORL1, CSF1, TLR4, LRP1, DPP4, UNC5A, LRP6, GRN, B2M, CCR10, PLXNA4, PLXNB2, LCN2, ITGB2, ADORA2B, S1PR1, MUC2, EFNB1, CD82, CD72, APOE, GNAI2, TTR, CCL4, SCARB1, IL16, PLAUR, IL10, SLC40A1, CD8B, SELL, TIMP2, HSP90AA1, PSEN1, LDLR, CCL5, FLT1, FGG, HBEGF, ITGA6, THBD, PLXND1, PF4, CP, SDC1, ITGB1, CALR, F7, NRP2, FGB, GPC1, ITGA9, CD44
